Paper: PMC10740227
Gene lists read by software from the paper's tables and supplementary files (Rummagene). Names were converted to human gene symbols, whatever the organism studied; row order is not kept.

Column: 12915_2023_1801_MOESM1_ESM.xlsx-Table_S10-Table_S10_The_traits_affected_by_genes_with_selected_promoters_with_functions_related_to_selected_traits_in_other_studies
Caption: We sequenced 45 Pekin ducks (coverage, **1**)  Additional file 1. Table S1. Summary of multi-omics sequencing data during duck domestication. Table S2. Variation annotation detected in mallard and Pekin duck populations. Table S3. Genes that are located in the top 5% of selected regions. Table S4. The effect and number of variations in the gene body of selected genes in the mallard and Pekin duck population. Table S5. Selection and regulation characteristics of upstream selected genes. Table S6. Summary of ATAC-Seq data mapped to the mallard reference genome. Table S7. Summary of Hi-C data mapped to the mallard reference genome. Table S8. Genes located near the differential TAD boundaries between mallard and Pekin duck. Table S9. Different expression signatures of genes with selected promoters with potential regulatory regions in upstream of breast muscle, liver, and fat tissues. Table S10. The traits affected by genes with selected promoters with functions related to selected traits in other studies. Table S11. Quantitative Results of Medium and Long Chain Fatty Acids by Gas Mass Spectrometry. Table S12. Specific differentially expressed genes during adipocyte differentiation induced by overexpression of ELOVL3 compared with wild type. Table S13. Sequence information relating to primers designed in this study. Table S14. Standard curve of Medium and Long Chain Fatty Acids by Gas Mass Spectrometry
Genes (46): ELOVL6, MYH11, CERS4, CSRNP1, CLEC3A, MBOAT2, DGKA, ZEB1, KIFAP3, ZMIZ1, WWOX, HOXB6, HOXB3, SYPL2, EDNRA, C3, CBR4, CD44, EIF4H, KDM1A, ITGA4, ACSL3, ACSL1, LLPH, HOXB2, BCO1, GAS2, SLITRK1, A4GALT, PI4KB, ERBB4, LRP6, SCD5, HOXB4, GRIA4, BIN3, ABCB11, SCD, CD81, SORT1, ELOVL3, MTHFD1L, WDR48, SOD2, RCAN1, PEX13

Column: 12915_2023_1801_MOESM1_ESM.xlsx-Table_S12-Unnamed_1
Genes (410): LRRTM3, SHOX, GPD1, EN2, PEX11A, ATP5MK, PLA2G4F, ULK1, LHX9, PIP4P2, PCSK6, MYBPC1, GSTT1, PIMREG, MRC1, TFRC, CAPN5, MEX3D, SH3GL3, TNFRSF11B, MAT1A, WASF1, KMT2D, TMEM97, AOX1, MC5R, NR2E1, SPRY2, IRX1, INSIG1, ZMYND12, ZPLD1, NTPCR, CTNS, LONRF3, LITAF, CLSTN3, SLC9A6, CABLES1, CNTN3, RGS9BP, NUAK1, CPD, HOXA3, LHX8, TRABD2B, DOCK3, PTCH2, IRF1, MTIF3, PIH1D2, TSPO, TLCD5, TBC1D19, SESN1, LIPG, PGC, SLC25A15, INSR, ODAD2, SLC3A1, CHRNA6, MLXIPL, CAPZA1, METTL8, MYOM2, CRTC1, SGPP2, LRTM2, IFT43, PTPRJ, TCEANC, TIMMDC1, NRARP, PRR5L, CNGA3, CKB, TRPC4, LAMC2, HOXB3, ABRA, ECI2, NR1D2, APCDD1L, OXSM, CPLX2, SRSF3, FAM20C, AGTR1, WIPF3, BMP6, NET1, CEP20, ANK1, TBC1D7, TRAF5, ATOH8, LNP1, AQP11, PM20D2, DACT1, IL21R, SFT2D2, CLIP2, MYH7, UQCRB, CNIH3, LVRN, RXFP1, GALNT17, GTF2F2, TYMS, RHO, FAM163B, SRL, STX11, LRRC73, PLEKHH1, DNAAF1, SH2D4A, FTL, CMKLR1, DCDC2, CYP26B1, NR4A2, CSF3, SKA2, MEOX1, MAP7, NR4A1, DCLK2, TFEC, CEP19, SUMO1, ITGB8, TECTA, PTTG2, SCEL, ESRRB, TRPV6, CECR2, SELENBP1, TBX3, MAPDA, TM4SF19, C22orf23, IFT22, THNSL2, ARPC3, PTK2B, STK35, PLVAP, VSTM4, ANO1, HSPBAP1, COLEC11, OAZ2, SLC2A5, IRX5, NPTX2, SMIM18, TNFRSF1B, MAL, GGCT, SLC45A3, CDHR2, KCNJ12, CCSAP, DNAJC28, ITGA5, CLDN23, VEGFD, KCTD17, GRID1, CASQ2, NSUN3, POU2F1, EFHC1, WDR64, EGR4, PCTP, HHAT, FARSB, TBXT, POP4, NPTX1, TLR7, SLC22A16, CERS1, HPF1, FAM180A, SUDS3, RAPGEF4, AK7, NOG, CHRNA1, CD1C, ARG2, TMEM106C, DUSP3, PDE4B, SGCZ, SERPINB6, SLC35E4, TSPAN7, LGALSL, RARB, PKIG, NIN, GPR22, CCN4, CD34, WNK4, ITPRIPL2, TMCC2, CUEDC2, GNG4, ITK, METTL2B, CLBA1, ZIC4, PCBD1, CCDC160, PDE6H, ANKRD22, FABP6, AOC3, RNF213, CBR4, TSEN15, CPEB2, P2RX4, LPAR5, NME5, AMACR, PPARGC1A, SPATA4, DERA, TMEM132E, HAO1, ELOVL3, C14orf39, METTL5, LIF, ALS2CL, PTX3, GAS2L3, PTGES3, HRH3, GKAP1, CERS3, VRTN, KCNJ11, KCTD18, C1R, DENND2A, MXRA8, TUBB1, INHBB, WNT9A, CFAP91, MYOD1, HBEGF, AXIN2, NMNAT3, FSTL3, MZT1, IL18R1, TNFSF15, TMEM178B, RAPGEF1, GJD4, PRKCH, NME7, HSPG2, DRC3, HHATL, ZAR1L, FKBP9, DGLUCY, QDPR, LYZ, CRABP1, RNF157, PCDH8, CA2, RAB20, SORCS3, MIS12, HENMT1, DNAAF6, CAPN9, ATXN10, HRH2, GALR3, ASPA, PTHLH, CWH43, ADCY8, DRC7, TP53I3, MAPKAPK3, GSTZ1, NKAIN1, NDUFAF2, PLPPR5, DCLK1, NUDT2, RGS3, HOXB5, PON1, MOB3C, FGL2, TMEM220, CSGALNACT1, SPACA9, ACAN, TMEM14A, CCDC34, LYRM2, KGD4, MCEE, FAM151B, TMEM80, MDGA1, MAB21L3, MDH1B, SHISA2, LRIG1, ENO2, ACOD1, IRS2, RBM24, SLC16A3, DLGAP1, TEN1, HSDL2, DTD2, IL22RA1, CBFA2T2, DOK6, SLC15A2, AIF1L, WNT5B, GCSH, SLC17A9, GATA2, POU2AF1, SPP1, PRR18, SETD7, P4HA3, CIMIP1, CARNS1, CDKN3, DHFR, TPBG, CTSA, TPRKB, RWDD3, FAM53B, NKX3-2, ABL1, DLG2, IKZF2, XDH, NUTF2, MCUB, TRPM2, METTL23, FAS, WNK2, RAPGEF3, CENPS, TM4SF1, CRPPA, CHIC2, MGST1, SLC16A9, OMA1, CALHM6, GIPC2, TP53INP2, NME1, CRB1, GNG11, CHRNA9, SUGT1, TNFRSF1A, RFC2, AGTRAP, DNAH1, PTPRF, OSBPL10, KCNQ2, PRPH2, CCDC3, MAFF, KRT24, RSPH3, CENPK, NAE1, VEGFA, ANGPTL4, COL4A1, CDIN1, TRPV3, MTX2, DEPTOR, DIXDC1
